Source: Rummagene, which extracts columns of genes from supplementary tables. Genes are given as human symbols even where the study used another organism, and not in the table's order.

Genes (16): CXCL10, IL22, IL7, IL13, IL27, IL31, IL9, IL2, IL17A, IL18, IL6, CCL2, IL10, IL4, IL15, IL5
Column: fimmu-15-1500231.nxml-Table_1-Cytokine

Genes (11): IL5, IL2, IL22, IL15, IL6, IL17A, IL13, IL9, CCL2, IL4, IL10
Column: Table1.docx-0-Unnamed_0

Paper: PMC11652493
